Source: Rummagene, which extracts columns of genes from supplementary tables. Genes are given as human symbols even where the study used another organism, and not in the table's order.

Genes (19): AKT1, AKT2, AKT3, BRAF, EGFR, ERBB2, ERBB3, ERBB4, FGFR1, FGFR2, FGFR3, FGFR4, KRAS, NRAS, NTRK1, NTRK2, NTRK3, PIK3CA, PTEN
Column: 12029_2025_Article_1335.nxml-Table_1-Gene; 12029_2025_Article_1335.nxml-Table_4-Gene; 12029_2025_Article_1335.nxml-Table_6-Gene

Paper: PMC12535519
